Paper: PMC9438175
Gene lists read by software from the paper's tables and supplementary files (Rummagene). Names were converted to human gene symbols, whatever the organism studied; row order is not kept.

Column: 12868_2022_Article_738.nxml--Target
Caption: to the manufacturer’s established protocol. Target mRNA levels were measured by RT-PCR, see Table **1**  RT-PCR primer pair sequencesPON2DRD1DRD2DRD5THVMAT2DATHO-1HO-2NOX2GAPDH
Genes (11): CYBB DRD1 DRD2 DRD5 GAPDH HMOX1 HMOX2 PON2 SLC18A2 SLC6A3 TH
